Paper: PMC8763902
Gene lists read by software from the paper's tables and supplementary files (Rummagene). Names were converted to human gene symbols, whatever the organism studied; row order is not kept.

Column: 41419_2021_4498_MOESM3_ESM.docx-0-Primer_Name
Caption: was analyzed by the method of 2-ΔΔCq. Notably, the primers were listed in Table **S2**  Table S2
Genes (21): CDC20 CDC27 TWIST1 PIK3R1 EGLN3 IL6 G3BP1 CD44 PDGFA RAD17 POLE2 KCTD3 AGFG1 CEBPA BCOR ENTREP3 AURKA AR FOXO3 FBN1 GAPDH
